Paper: PMC2904732
Gene lists read by software from the paper's tables and supplementary files (Rummagene). Names were converted to human gene symbols, whatever the organism studied; row order is not kept.

Column: 1477-5956-8-27-S1.DOC-0-Spot_namea
Caption: A total of 47 proteins from 66 selected and excised spots according to intensity (7**1**)  Additional file 1Functional classification of proteins from normal articular cartilage of rat identified by MS/MS  Click here for file
Genes (24): ACTB, ACTG1, ADK, ANXA5, ARSB, CAPG, CLIC6, DDAH1, DDAH2, EEF1G, ERP29, HSPA5, LXN, NUCB2, OAT, P4HB, PDIA3, PEBP1, PGAM1, PRDX2, TPM1, TPM4, TPT1, TYRP1
